Paper: PMC3972204
Source: Rummagene, which extracts columns of genes from supplementary tables. Genes are given as human symbols even where the study used another organism, and not in the table's order.

Column: pone.0093711.pdf-0-Symbol
Genes (28): BAG3 BDNF BTK CXCR4 DDIT3 EGR1 FOS FOSB FOXA3 FOXJ1 GADD45B GAS6 HBEGF HRK IGF2R IGFBP7 JAG2 MAP3K13 MMP10 MMP3 RAC1 SIRT1 SIRT6 SLFN11 SMAD3 SNAI1 SULF1 VGF

Column: pone.0093711.s002.xls-Q7_DEList-SYMBOL
Caption: in MPM cells exposed to DSF-Cu are presented in table 1 (please refer to **table S1**)  List of DSF-Cu-regulated genes in H2373 MPM cells (XLSX). (XLS)  Click here for additional data file
Genes (475): AARS1 ABCA1 ABCA3 ABCG1 ACAD11 ACSS2 ACTA2 ADAM9 ADAMTS1 ADARB1 ADCY3 ADM AFAP1 AGXT AHSA1 ANGPTL4 ANO6 APBB3 APCDD1L APP ARC ASGR1 ASMTL ASNS ATF3 ATG101 ATP5MK ATP6V0D1 ATP6V1G1 ATXN1L BAG3 BBS2 BCCIP BDNF BRF2 BTK BTN3A2 C1R C1S C2orf42 C3orf52 CA2 CA7 CACYBP CALCB CALD1 CCDC59 CCDC92 CCK CCL2 CCL26 CCL5 CCNK CCPG1 CD46 CD47 CD9 CDC42EP5 CDH11 CDH2 CDK5R1 CDK5RAP3 CDKN1C CDKN2AIP CEMIP CENPW CFAP53 CFB CHGA CHMP1B CHORDC1 CILP CIRBP CKAP4 CLDN1 CLP1 CLTA CMKLR2 CNTNAP1 COL12A1 COL1A2 COL3A1 COL4A1 COL5A1 COMMD9 CRABP2 CRELD2 CRIM1 CRIPT CRISPLD2 CRYAB CSE1L CSNK1E CSRNP1 CSRP2 CST6 CWC25 CXCR4 CYP2R1 DAG1 DCAF13 DDIT3 DDX39A DDX60 DEDD2 DEFB103B DHDH DHRS2 DHRS3 DKK3 DLL1 DNAJA1 DNAJA4 DNAJB1 DNAJB6 DNAJC3 DPH3 DRAM1 DSE DUSP2 DUSP5 DYNLL2 EAF1 EDIL3 EED EFEMP1 EGR1 EIF4A3 ELL2 ELOF1 ETS1 F12 FAM234A FAM32A FKBP1A FLCN FNDC11 FOS FOSB FOXA3 FOXJ1 FRG1 FSTL1 FTCD GADD45B GALNT10 GAS6 GATA2 GBP4 GCC1 GCGR GCNA GEM GEMIN6 GLG1 GLRX2 GOSR2 GPSM1 GPT2 GRAMD1A GRAMD2B GRWD1 GSDME GTF2B H2AC19 H2AC20 H2BC12 H3-4 H3C12 H6PD HBA1 HBEGF HES1 HES6 HLA-F HMOX1 HNRNPA2B1 HOXD1 HRK HS3ST2 HSP90AA1 HSP90AB1 HSPA1A HSPA1B HSPA1L HSPA4 HSPA6 HSPA8 HSPB1 HSPB8 HSPH1 HTR2B ID2 IER5 IFIT1 IFIT2 IFIT3 IFNGR2 IGF2R IGFBP7 IL1A IL1B IL6 INSIG1 IRF8 ISY1 ITGA11 ITGA3 ITGAV ITGB1 ITGB5 JAG2 JSRP1 KCNG1 KHDRBS3 KLF10 KLHL22 KLHL5 KRT75 LAMC1 LAMTOR3 LEMD2 LIMCH1 LIPT1 LMCD1 LMTK2 LRATD2 LRP8 LSMEM1 LTB4R LUC7L3 MACF1 MAD2L1BP MAFB MAGOH MAN1B1 MAOA MAP1LC3B MAP2K3 MAP3K13 MAP3K20 MAPRE2 MIDN MIMS1 MIX23 MMP10 MMP3 MPPE1 MRPL10 MRPL18 MRPL45 MT1A MT1B MT1F MT1G MT1X MT3 MTF1 MX1 MYLIP MYLK NAT14 NBPF3 NCEH1 NCOA7 NCSTN NEFH NFE2L3 NFKB1 NGDN NIBAN1 NME1-NME2 NOL12 NOSIP NPEPL1 NPPB NPTX2 NRARP NRAS NRP1 NT5E NUBP1 NXF1 NXT2 OASL OSMR P3H3 P3H4 PCK2 PCNX4 PDE5A PDGFRB PDLIM5 PDRG1 PHLDA2 PHLDB2 PIGQ PIK3IP1 PIP4K2A PLOD2 PLPBP PLSCR4 PLXNB2 PNLDC1 PNMA2 POLR2C POP4 POSTN PPIA PPP1R15A PPP1R3C PPP2R2B PROK2 PRSS8 PSAT1 PSG11 PSG5 PSG9 PSMC4 PSPN PTGES3 PTMA PTX3 RAB40A RAB5C RAC1 RAI2 RAMAC RASA1 RASD1 RASL11B RBIS RBM18 RBM48 REP15 RFTN1 RFTN2 RGCC RGS11 RGS16 RGS2 RHBDF1 RHBDF2 RHOB RNF207 RPL23 RPL29 RPL38 RPS15 RPS7 RRAD RRAGD RRAS RSAD2 RYBP S100P SAP18 SAR1B SAT1 SBDS SCARF2 SCNM1 SEC61B SERTAD1 SF3B4 SGTA SH3PXD2A SIRT1 SIRT6 SKI SKIL SLC16A10 SLC25A37 SLC30A1 SLC33A2 SLC44A1 SLC44A2 SLC6A9 SLC7A1 SLC7A6OS SLFN11 SLU7 SMAD3 SMOX SNAI1 SNIP1 SNRPB2 SOX8 SPACDR SPANXN1 SPANXN5 SPATA20 SPG7 SPIRE1 SPTBN1 SPTY2D1 SREBF1 SSX3 STC2 STEEP1 STX3 SULF1 SUMO2 SUN1 SUN2 SUPT4H1 SYNJ1 SZRD1 TAF13 TAF7 TAMALIN TANC1 TAP2 TAPBP TCEA2 TCP1 TENT5B TENT5C TFIP11 THAP1 THEM6 TICAM2 TMEM167A TMEM175 TMEM208 TMEM42 TMEM43 TMEM44 TNFRSF6B TNS3 TPRKB TPSAB1 TRA2B TRABD TSLIG2 TSPYL2 TTC13 TTF1 TUBA4A TUBB2A TUBB2B TUBB3 TXNL1 UBFD1 ULK1 UQCRB UQCRH USPL1 UTP11 UTP3 VCAN VCL VEGFC VGF VPS37B WDR20 XYLT2 YJU2 ZBTB43 ZFAND2A ZFP36 ZHX3 ZKSCAN5 ZMAT2 ZMAT5 ZNF143 ZNF20 ZNF217 ZNF34 ZNF35 ZNF408 ZNF622 ZNF77 ZNF778 ZSCAN26
